Paper: PMC13693241
Gene lists read by software from the paper's tables and supplementary files (Rummagene). Names were converted to human gene symbols, whatever the organism studied; row order is not kept.

Column: 12915_2026_2690_MOESM3_ESM.xlsx-Sheet2-Unnamed_2
Genes (20): SMC1A EXO1 XRCC6 MSH6 ATRX FEN1 SPO11 MRE11 RAD51 DMC1 MUS81 MND1 DNA2 MSH2 MSH4 MLH1 RAD17 XRCC5 PMS1 RTEL1
